Paper: PMC9409918
Gene lists read by software from the paper's tables and supplementary files (Rummagene). Names were converted to human gene symbols, whatever the organism studied; row order is not kept.

Column: jof-08-00805.nxml--Pattern_Recognition_Receptor
Caption: signalling cascade, leading to production of effector proteins and recruitment of innate immune cells (**Table 1**)  Pattern recognition receptors in fungal infectionTLR2TLR4TLR7TLR9Dectin-1Dectin-2MincleDC-SIGNMannose ReceptorMDA5
Genes (6): CD209, IFIH1, TLR2, TLR4, TLR7, TLR9
